Paper: PMC6982690
Gene lists read by software from the paper's tables and supplementary files (Rummagene). Names were converted to human gene symbols, whatever the organism studied; row order is not kept.

Column: 5196302.f1.docx-1-Gene_Name
Caption: Table S1: 84 active ingredients of rougui-fuzi in CCVD-related diseases. Table S2: 42 potential targets of rougui-fuzi in CCVD-related diseases. Table S3: the three centralities of potential targets in the PPI network  Click here for additional data file
Genes (42): AR, RXRA, SERPINE1, PLA2G2A, NFE2L2, ACHE, GABRA5, PTGS1, ALOX5, ADRA1B, LCAT, GCG, CETP, TNF, LTA4H, PTEN, INS, PLAU, MPO, UCP2, SLC22A5, NR3C1, IL10, LYZ, PPARD, ATP2C1, IL4, PLG, CRP, IFNB1, F10, DRD1, SOAT1, F3, TLR4, OTC, PPARG, F7, F2, SOD1, CD36, PTGS2

Column: 5196302.f1.docx-2-Gene_Name
Genes (29): LTA4H, PTEN, CETP, PLG, SOAT1, IFNB1, RXRA, PLA2G2A, PTGS1, PPARD, DRD1, LCAT, TLR4, PTGS2, PLAU, SERPINE1, GABRA5, INS, PPARG, ADRA1B, F10, F3, F7, NR3C1, ALOX5, F2, IL4, CD36, TNF

Column: ECAM2020-5196302.nxml--Gene_name
Caption: their average score of connectivity were selected as the hub genes for CCVDs (see **Table 3**)  8 key target proteins obtained by PPI networkPTGS2INSIL4TLR4F3PLGSERPINE1F2
Genes (8): TLR4, PTGS2, SERPINE1, PLG, IL4, F3, INS, F2
